Paper: PMC3134594
Gene lists read by software from the paper's tables and supplementary files (Rummagene). Names were converted to human gene symbols, whatever the organism studied; row order is not kept.

Column: v1.xml-Table_1-Locus_gene
Genes (7): ATP13A2, PLA2G6, PARK7, PINK1, LRRK2, PRKN, UCHL1
